Paper: PMC3815571
Source: Rummagene, which extracts columns of genes from supplementary tables. Genes are given as human symbols even where the study used another organism, and not in the table's order.

Column: v1.xml-Table_1-GeneSymbol; v1.xml-Table_2-Unnamed_0
Genes (14): STXBP2, LDHB, NUTF2, DDAH2, CD38, HSPA4, ANXA5, UBE2N, SIT1, PTGES3, DNAJC5, ALYREF, OLA1, AHCY
